Paper: PMC7057118
Gene lists read by software from the paper's tables and supplementary files (Rummagene). Names were converted to human gene symbols, whatever the organism studied; row order is not kept.

Column: MGG3-8-e1131-s006.docx-0-Gene
Caption: these probands are described in Table 2. The genomic information is shown in Table **S3**  Click here for additional data file
Genes (17): BBS2, CERKL, CLRN1, CNGA1, CNGB1, CRB1, CYP4V2, EYS, PDE6B, PRPF31, RHO, RP1, RP2, RPE65, RPGR, SLC7A14, USH2A

Column: MGG3-8-e1131-s005.docx-0-Gene
Caption: were designed with Primer3 (http://primer3.ut.ee/); primers used for Sanger sequencing are listed in Table **S2**  Click here for additional data file
Genes (18): BBS2, CERKL, CLRN1, CNGA1, CNGB1, CRB1, CYP4V2, EYS, MERTK, PDE6B, PRPF31, RHO, RP1, RP2, RPE65, RPGR, SLC7A14, USH2A

Column: MGG3-8-e1131.nxml--Gene
Caption: Based on bioinformatics, Sanger sequencing validation, and segregation analysis, we found that 4**3**  Heterozygous variants with only one hit for autosomal recessive retinitis pigmentosa genesUSH2AEYSCLRN1CERKLRP1CRB1SLC7A14
Genes (7): CERKL, CLRN1, CRB1, EYS, RP1, SLC7A14, USH2A
